Gene lists read by software from the paper's tables and supplementary files (Rummagene). Names were converted to human gene symbols, whatever the organism studied; row order is not kept.

Genes (139): ABL1, ABL2, ACTN4, AKT1, AKT2, AKT3, ALK, APC, AR, ARAF, ARID1A, ATM, ATR, AXL, BAP1, BCL2L11, BMPR1A, BRAF, BRCA1, BRCA2, BRIP1, BTK, CCND1, CCND2, CCND3, CD274, CDH1, CDK4, CDK6, CDKN1A, CDKN1B, CDKN2A, CDKN2B, CHEK2, CREBBP, CRKL, CTNNB1, CUL3, DDR2, EGFR, ENO1, EP300, EPCAM, ERBB2, ERBB3, ERBB4, ESR1, EZH2, FANCA, FANCC, FBXW7, FGFR1, FGFR2, FGFR3, FGFR4, FLCN, FLT3, GNA11, GNAQ, HDAC2, HRAS, IDH1, IDH2, IGF1R, IGF2, IL7R, JAK1, JAK2, JAK3, KDM6A, KDR, KEAP1, KIT, KRAS, MAP2K1, MAP2K2, MAP2K4, MAP3K1, MDM4, MEN1, MET, MLH1, MSH2, MSH6, MTOR, MUTYH, MYC, MYCN, NF2, NFE2L2, NOTCH1, NOTCH2, NOTCH3, NRAS, NRG1, NT5C2, NTRK1, NTRK2, NTRK3, PALB2, PBRM1, PDGFRA, PDGFRB, PIK3CA, PIK3R1, PIK3R2, PMS2, POLD1, POLE, PRKCI, PTCH1, PTEN, RAC1, RAD51C, RAD51D, RAF1, RB1, RET, RHOA, RNF43, ROS1, SDHAF2, SDHB, SDHC, SDHD, SETBP1, SETD2, SMAD4, SMARCA4, SMARCB1, SMO, STAT3, STK11, TNK2, TP53, TSC1, TSC2, VHL, WT1
Column: CAS-109-2980-s002.xlsx-evidence_level-Table_S2_Evidence_Levels_of_Gene_Panel_Testing_Results_ver_1_0_as_of_Aug_21_2017
Caption: level defined in this guidance, whenever possible, using the evidence levels listed in Table **S2**  Click here for additional data file

Paper: PMC6125473
